Source: Rummagene, which extracts columns of genes from supplementary tables. Genes are given as human symbols even where the study used another organism, and not in the table's order.

Genes (6): ATM BARD1 BRIP1 CHEK2 RAD51D STK11
Column: jamanetwopen-e2431427-s001.pdf-11-ATM

Paper: PMC11372499
